Gene lists read by software from the paper's tables and supplementary files (Rummagene). Names were converted to human gene symbols, whatever the organism studied; row order is not kept.

Genes (6): AKT1 BRCA1 HRAS PIK3CA SMARCA4 TP53
Column: fonc-11-564296.nxml--Primer_name
Caption: determine the average relative fold change in mRNA expression. The primers are shown in **Table 1**  The primer of hub genesTP53HRASBRCA1PIK3CAAKT1SMARCA4

Paper: PMC8112818
